Paper: PMC10995839
Source: Rummagene, which extracts columns of genes from supplementary tables. Genes are given as human symbols even where the study used another organism, and not in the table's order.

Column: astr-106-195-s001.xls-DEP_table_S1-Unnamed_1
Genes (113): ACAN, ACTBL2, ACTN1, ACTR3, ADAMTSL4, ADGRG6, AGA, ALB, ALDOA, ALDOC, APOA4, APOM, ATF6, B4GALT1, BIN2, BTD, C1QA, C1QB, C1QC, C4BPA, CALR, CAMP, CAP1, CAVIN2, CCDC126, CD44, CFHR1, CFL1, CFP, CLIC1, COL18A1, CORO1A, CORO1C, CTBS, EIF2AK3, ENO1, EXT1, F7, FBLN1, FCGR3A, FERMT3, FGA, FGFR1, FLNA, FN1, GAPDH, GC, GDI1, GSTO1, HABP2, HLA-B, HSPA4, HSPA8, ICOSLG, IGFBP6, ILK, INHBC, KNG1, LAMB1, LAMP1, LTBP1, MDH1, MRC1, MSN, MYH9, MYL6, NME2, P4HB, PARK7, PARVB, PDIA3, PFN1, PGK1, PKM, PLEK, PLTP, PLXDC2, PNP, PODXL, PON1, PPBP, PPIA, PRDX6, PRG4, PRKCSH, PSMA4, PSMB1, PZP, ROBO4, RSU1, S100A4, SERPINA3, SERPINC1, SH3BGRL3, SHBG, TAGLN2, THBS1, TIMP1, TLN1, TNXB, TPI1, TPM1, TPM3, TPM4, TTN, TUBA4A, TUBB1, VASP, VCL, YWHAE, YWHAG, YWHAH, YWHAZ
